Paper: PMC10714617
Source: Rummagene, which extracts columns of genes from supplementary tables. Genes are given as human symbols even where the study used another organism, and not in the table's order.

Column: 13073_2023_1266_MOESM1_ESM.docx-0-APC
Caption: as the cut-off for carrier, which has been adopted in previous studies (Additional file **1**)  Additional file 1
Genes (11): BRAF, CHEK2, CREBBP, FBXW7, IKZF1, KLHL6, NFE2L2, PIK3CA, RIT1, SMC3, TET2

Column: 13073_2023_1266_MOESM1_ESM.docx-0-ASXL1
Caption: as the cut-off for carrier, which has been adopted in previous studies (Additional file **1**)  Additional file 1
Genes (10): BRCC3, CUX1, FLT3, IKZF2, KRAS, NOTCH1, PIK3R1, RPS15, SRSF2, TNFAIP3

Column: 13073_2023_1266_MOESM1_ESM.docx-0-ASXL2
Caption: as the cut-off for carrier, which has been adopted in previous studies (Additional file **1**)  Additional file 1
Genes (10): CARD11, DDX3X, FOXP1, JAK1, LUC7L2, NOTCH2, PPM1D, SETD2, STAG1, TNFRSF14

Column: 13073_2023_1266_MOESM1_ESM.docx-0-ATM
Caption: as the cut-off for carrier, which has been adopted in previous studies (Additional file **1**)  Additional file 1
Genes (10): CASP8, DNMT3A, GNAS, JAK2, MAP3K1, NRAS, PRDM1, SETDB1, STAG2, TP53

Column: 13073_2023_1266_MOESM1_ESM.docx-0-BCL11B
Caption: as the cut-off for carrier, which has been adopted in previous studies (Additional file **1**)  Additional file 1
Genes (10): CBL, EP300, GNB1, JAK3, KMT2D, PDS5B, PRPF40B, SF1, STAT3, U2AF1

Column: 13073_2023_1266_MOESM1_ESM.docx-0-BCOR
Caption: as the cut-off for carrier, which has been adopted in previous studies (Additional file **1**)  Additional file 1
Genes (10): CD58, ETV6, GPS2, JARID2, MPL, PDSS2, PTEN, SF3A1, SUZ12, VHL

Column: 13073_2023_1266_MOESM1_ESM.docx-0-BCORL1
Caption: as the cut-off for carrier, which has been adopted in previous studies (Additional file **1**)  Additional file 1
Genes (10): CD79B, EZH2, H1-2, KDM6A, MYD88, PHF6, PTPN11, SF3B1, TBL1XR1, WT1

Column: 13073_2023_1266_MOESM1_ESM.docx-0-BIRC3
Caption: as the cut-off for carrier, which has been adopted in previous studies (Additional file **1**)  Additional file 1
Genes (10): CNOT3, IDH2, KIT, NF1, PHIP, RAD21, SMC1A, TENT5C, TET1, ZRSR2

Column: 13073_2023_1266_MOESM1_ESM.docx-2-Gene
Caption: as the cut-off for carrier, which has been adopted in previous studies (Additional file **1**)  Additional file 1
Genes (30): ASXL1, ATM, BCL11B, CARD11, CBL, CD79B, CHEK2, CUX1, DNMT3A, ETV6, FOXP1, JAK2, KMT2D, MAP3K1, MPL, NF1, NOTCH1, NOTCH2, PHIP, PPM1D, PRPF40B, RAD21, SETD2, SF3B1, TET1, TET2, TNFAIP3, TP53, U2AF1, ZRSR2
